Paper: PMC8750061
Gene lists read by software from the paper's tables and supplementary files (Rummagene). Names were converted to human gene symbols, whatever the organism studied; row order is not kept.

Column: cells-11-00163.nxml--Protein
Caption: showed one case in Braak stage III-IV and 34 cases in Braak stage V-VI (**Table 4**)  Number of predicted targets for DE-miRNA in Braak III-IV and Braak V-VI and matched DE-proteins with an inverse relationTHBS1, SP1GPNMBACAN, TGFB1ACAN, CDH1HDRCD44ITGB1, CATIL13, FASMETRNLALCAMSERPINF2, FURINHLA-DPB1CHEK2ACANNUGGCMYBL1EGFR, FN1FN1ESR1, FURIN, JAK1CSF3BLNKFNI
Genes (97): CCL28 CNTF CD53 LIMD1 POSTN CD72 HBEGF JAK1 NT5C3A TP53 CD99 CD22 SERPINF2 MRS2 NUB1 CD55 MET CD9 LMO2 CCN2 HGF IL34 CSF1R CFLAR CD44 FN1 GNLY PARK7 PARP1 ESR1 XPNPEP1 CPT1C BTLA IFNG BIRC3 SP1 IFNL3 FAF1 PIR CNTN2 FOLR3 CHEK2 FUT4 CALB1 LTA CXCL9 SDHB HMGN2 ARL6IP5 IL12A MLKL STAT3 NEK2 ULBP3 FGF23 PLK1 KLK3 TEK PLAUR ALCAM FURIN CCL26 HLA-DPB1 IL2RA BARD1 CCR7 IL17C BCAM IL22 LCN2 MEP1A FABP1 PROK1 IL2RB HSPB1 CD81 SAA1 BLNK BUB1 GPNMB FGF9 TF IL15 SDC4 CCL27 TFRC THBS2 CSF3 CR2 EGFR CCL21 IFNL2 AKT3 CDCP1 ICAM1 LAG3 FUT8

Column: cells-11-00163.nxml--HGNC_Number
Genes (155): HLA-DPB1 CD44 APCS ESR1 PIR ITGAL GUSB CTSL CD53 BLNK KIR2DL2 MYBL1 IL22RA2 POSTN BCAM CNTF CCL27 PRNP ALCAM PARP1 JAK1 LAG3 BIRC3 CD55 BUB1 CCR7 CD99 CACYBP BTLA CD81 THBS1 FN1 LIMD1 CSF3 SAA1 CD9 ULBP3 IFNG FGF23 ICAM1 IL2RA PTPN1 NEK2 CEACAM5 TNFRSF11B TG PLAU CCDC50 PAPOLA ENG ITGB1 SP1 F3 HBEGF THBS2 KLB CD72 NECTIN4 HSPB1 TNFSF11 PSMB8 MEP1A TNFRSF11A IL15 FCGR2B SERPINF2 CTNNB1 PPP2R5D TGFBI MET TEK EGFR METRNL GCG SDHB KDR FGF9 CR2 CDCP1 TFRC STAT3 CALB1 CDC25C PROK1 CHEK2 IL34 BARD1 FAS NUGGC GRAMD1A SELE AKT3 PLK1 GC LCN2 CFH CSF1R PDCD1LG2 FOLR3 KLK3 IL12A CDH1 IL2RB FUT8 FAF1 FURIN SERGEF HMGN2 CTSD NUB1 MDK CCL21 LMO2 HP ARVCF CAT LTA IFNL3 IL22 PLAUR IFNL2 CNTN2 CA9 RAD51C ANGPTL3 CD22 LGALS3 SIGLEC9 GNLY CYP3A5 FABP1 CCL28 CDH5 GAPDH MLKL PSEN1 RARRES2 TP53 IL17C CXCL9 SDC4 CCN2 GPNMB ARL6IP5 GYPB CCL26 COL18A1 HGF ACAN CD40 PARK7 CFLAR ITGA2B SERPINA9 FGFBP1

Column: cells-11-00163.nxml--Matched_Protein_Targets_with_Inverse_Relation_in_Braak_V-VI
Genes (13): ALCAM FN1 BLNK CD44 GPNMB NUGGC HLA-DPB1 CHEK2 GATA3 MYBL1 CSF3 METRNL ACAN
